Source: Rummagene, which extracts columns of genes from supplementary tables. Genes are given as human symbols even where the study used another organism, and not in the table's order.

Genes (6): PTPN1 TYK2 MCL1 BACE1 MAPK8 CDK2
Column: ao4c11413.nxml-Table_1-target; ao4c11413.nxml-Table_2-target; ao4c11413.nxml-Table_3-target; ao4c11413.nxml-Table_4-target

Paper: PMC11947795
